Paper: PMC13050328
Gene lists read by software from the paper's tables and supplementary files (Rummagene). Names were converted to human gene symbols, whatever the organism studied; row order is not kept.

Column: 42003_2026_9932_MOESM7_ESM.xlsx-DE_IC-1_IC-2_EC_MC-1_MC-2-Unnamed_0
Genes (2311): A2M AAK1 AASS ABAT ABCA5 ABCC9 ABHD17B ABHD18 ABHD2 ABHD3 ABI2 ABLIM3 ABTB2 ABTB3 ACACA ACBD6 ACER3 ACOT11 ACSL3 ACSS3 ACTA2 ACTN1 ACTN4 ACVR1 ADAM12 ADAM19 ADAMTS1 ADAMTS10 ADAMTS12 ADAMTS15 ADAMTS17 ADAMTS18 ADAMTS19 ADAMTS2 ADAMTS3 ADAMTS5 ADAMTS6 ADAMTS7 ADAMTS9 ADAMTSL1 ADARB1 ADARB2 ADCY2 ADCY5 ADCY8 ADD3 ADGRA2 ADGRA3 ADGRB3 ADGRE5 ADGRF5 ADGRL1 ADGRL2 ADGRL4 ADGRV1 ADK AEBP1 AFAP1 AFAP1L1 AFDN AFF1 AFF2 AFF3 AFG1L AFG2A AFMID AGAP1 AGBL3 AGK AGMO AGO2 AGPAT4 AGPS AGTPBP1 AHCYL2 AHDC1 AHI1 AIG1 AK5 AKAP6 AKT3 ALB ALCAM ALDH1A2 ALDH1A3 ALG14 ALG8 AMBRA1 AMOT AMOTL1 AMOTL2 ANAPC1 ANGPT1 ANK1 ANK3 ANKH ANKIB1 ANKRD10 ANKRD13C ANKRD17 ANKRD28 ANKRD42 ANKRD44 ANKS1A ANKS1B ANKS3 ANO1 ANO10 ANTXR1 ANXA6 AP1AR AP2M1 AP3S2 APAF1 APBA2 APBB2 APC APOA1 APOE AQR ARAP3 ARB2A ARFGEF3 ARHGAP10 ARHGAP17 ARHGAP18 ARHGAP20 ARHGAP23 ARHGAP26 ARHGAP28 ARHGAP29 ARHGAP31 ARHGAP32 ARHGAP35 ARHGAP39 ARHGAP42 ARHGAP44 ARHGEF10 ARHGEF10L ARHGEF11 ARHGEF12 ARHGEF2 ARHGEF28 ARHGEF3 ARHGEF40 ARID2 ARID3A ARID3B ARID4A ARID4B ARID5B ARIH1 ARK2C ARL15 ARL4A ARL6 ARMC10 ARMC8 ARMH3 ARNT ARNT2 ARRDC3 ARVCF ARX ASAP1 ASAP2 ASCC1 ASIP ASTN1 ASTN2 ASXL1 ASXL2 ASXL3 ATAD1 ATAT1 ATF2 ATF7 ATF7IP2 ATP10D ATP11A ATP11C ATP13A3 ATP2B1 ATP2B4 ATP5F1A ATP5IF1 ATP5MC3 ATP5ME ATP5MG ATP5PB ATP5PF ATP5PO ATP8A1 ATP8A2 ATP8B1 ATP9A ATP9B ATR ATXN1 ATXN2 ATXN7 ATXN7L1 AUH AVEN AVL9 AXIN1 B3GALNT1 B3GLCT B4GALT5 BABAM2 BACH2 BAHCC1 BAIAP2L1 BARD1 BAZ2B BBS9 BCAP31 BCAR3 BCAS3 BCKDHB BCL11A BCL2 BEND7 BEX1 BEX3 BEX4 BICC1 BICD1 BICRA BICRAL BIRC6 BLOC1S5 BMERB1 BMP2K BMP5 BMPER BMPR1A BMPR1B BMPR2 BNC1 BOC BORCS5 BPNT1 BRAF BRCC3 BRD4 BRINP3 BRIP1 BRSK1 BRWD1 BTAF1 BTBD3 BTBD8 BTBD9 BTRC BZW2 C11orf65 C1QTNF7 C1R C1S C2CD3 C2CD5 C3 C5orf34 CA10 CAB39 CABLES1 CABP1 CACHD1 CACNA1A CACNA1C CACNA1D CACNA1G CACNA2D1 CACNA2D3 CACNB2 CACNG4 CACNG5 CACUL1 CADM1 CALCRL CALD1 CALM2 CALM3 CAMK1D CAMK2G CAMKMT CAMSAP1 CAMSAP2 CAP2 CARD11 CARMIL1 CASD1 CASK CASP2 CATSPERG CBFA2T2 CBL CBLB CCAR1 CCBE1 CCDC14 CCDC141 CCDC149 CCDC170 CCDC171 CCDC3 CCDC57 CCDC80 CCDC81 CCDC85A CCDC91 CCM2 CCND3 CCNJL CCNT2 CCT2 CCT5 CCT8 CD164 CD34 CD63 CD93 CDC14A CDC40 CDC42BPB CDC73 CDH11 CDH13 CDH18 CDH20 CDH5 CDH6 CDH7 CDH8 CDIN1 CDK13 CDK14 CDK17 CDK19 CDK6 CDKAL1 CDKL1 CDKL5 CDON CDYL CECR2 CELF4 CEMIP2 CENPP CEP112 CEP128 CEP135 CEP162 CEP170 CEP192 CEP63 CEP83 CEP85L CERS5 CERS6 CFAP20DC CFAP74 CFI CFL2 CHD1 CHD1L CHD2 CHD6 CHD7 CHGA CHIC1 CHIC2 CHKA CHL1 CHM CHODL CHST11 CHST15 CHST3 CHST7 CHST8 CHST9 CHSY3 CIPC CIT CIZ1 CLASP1 CLCN5 CLDN1 CLEC2B CLGN CLIC4 CLIC5 CLMN CLMP CLOCK CLSTN2 CLU CMIP CMTM8 CNKSR3 CNN3 CNOT2 CNOT4 CNOT6 CNOT6L CNTFR CNTN1 CNTN3 CNTN4 CNTN5 CNTN6 CNTNAP5 COBLL1 COG4 COG5 COL13A1 COL14A1 COL15A1 COL18A1 COL23A1 COL24A1 COL27A1 COL2A1 COL3A1 COL4A1 COL4A2 COL4A5 COL4A6 COL5A2 COLEC12 COMMD1 COMMD10 COMMD7 COP1 COQ2 CORO1C CORO2B COTL1 COX10 COX4I1 COX5B COX6A1 COX6C COX7A2 COX7B COX7C COX8A COXFA4 CPE CPED1 CPLANE1 CPQ CPSF6 CRACDL CRAMP1 CREB1 CREB5 CREBBP CRIM1 CRMP1 CRY2 CRYBG3 CRYZL1 CSMD1 CSNK1G1 CSNK1G3 CSPG4 CSPP1 CSRNP3 CST3 CTCF CTDSPL CTDSPL2 CTIF CTNNA1 CTNNBIP1 CTNNBL1 CTNND1 CTSC CTSO CTSV CTTNBP2 CTTNBP2NL CUL3 CUX1 CWC27 CWF19L1 CXCL12 CXCL14 CYB5R4 CYP1B1 CYP2E1 CYP39A1 CYP7B1 CYTH2 CYYR1 DAAM1 DAAM2 DAB2IP DACT3 DAGLB DAPK1 DCAF10 DCC DCDC2 DCHS1 DCLK2 DCP1A DDB2 DDR2 DDT DENND1A DENND1B DENND2B DENND4C DEPDC5 DEPTOR DGKB DGKD DGKH DHRS3 DHX15 DIAPH1 DIAPH3 DIP2B DIP2C DIS3L2 DISC1 DISP1 DLG4 DLG5 DLGAP1 DLK1 DLX2 DMTF1 DNA2 DNAH10 DNAJA1 DNAJB14 DNAJB4 DNAJB9 DNAJC1 DNAJC11 DNAJC13 DNAJC24 DNER DNM1 DNM3 DOCK1 DOCK10 DOCK11 DOCK4 DOCK5 DOCK6 DOCK7 DOCK9 DOK6 DPF3 DPP10 DPP8 DPY19L1 DPY19L3 DPY19L4 DPYD DPYSL3 DPYSL5 DRC8 DROSHA DSCC1 DSEL DST DSTN DTL DTNA DTNBP1 DYM DYNLL1 DYNLL2 DYRK1A DYSF E2F5 EBF1 EBF4 ECHDC1 ECT2 EDA EDIL3 EDNRA EDNRB EEF1B2 EEF1D EEFSEC EEPD1 EFCAB11 EFEMP1 EFNA5 EFNB2 EFR3B EGFL6 EGFL7 EGFR EHD4 EHMT1 EIF1 EIF2AK4 EIF3G EIF3J EIF5 ELAPOR2 ELK3 ELMO1 ELOVL5 ELOVL6 ELP4 EMB EMCN EMID1 EML1 EML4 EMSY ENG ENOX1 ENTPD1 EPAS1 EPB41 EPB41L3 EPB41L4A EPB41L4B EPB41L5 EPC1 EPC2 EPG5 EPHA3 EPHA4 EPHA5 EPHA6 EPHA7 EPHB1 EPHB2 EPN2 EPS15L1 EPS8 ERBB4 ERBIN ERC1 ERC2 ERCC3 ERCC8 ERG ERH ESR1 ESYT2 ETS1 ETS2 ETV1 ETV6 EVC EVC2 EVI5 EVL EXOC6B EXT1 EXTL3 EYA2 EZH2 FAF1 FAM110B FAM114A1 FAM117A FAM117B FAM120B FAM135A FAM13A FAM163A FAM168A FAM171A1 FAM219A FAM222B FANCL FANCM FANK1 FAP FAR1 FAR2 FARP1 FARP2 FARS2 FAT1 FBLIM1 FBLN5 FBN2 FBN3 FBXL17 FBXL20 FBXL7 FBXO11 FBXO33 FBXO38 FBXW11 FBXW4 FBXW7 FBXW8 FCHO2 FCHSD2 FER FGD5 FGFR1 FGFR2 FGL2 FHIP2A FHOD3 FIGN FILIP1 FKBP4 FLI1 FLNB FLRT2 FLRT3 FLT1 FMNL3 FMOD FNBP1 FNBP1L FNIP1 FOCAD FOXN2 FOXN3 FOXO1 FOXP1 FOXP2 FOXP4 FRAS1 FREM1 FRMD3 FRMD4A FRMD4B FRMD6 FRMPD3 FRS2 FRYL FSTL5 FTL FTO FUBP1 FUT8 FYN FZD3 GAB1 GAB2 GABBR1 GABBR2 GABPB1 GABRA2 GABRB2 GABRG2 GABRG3 GALNT10 GALNT13 GALNT18 GALNT2 GALNT7 GAREM1 GARRE1 GASK1B GATA4 GATAD2B GCA GCFC2 GDPD5 GEMIN2 GFM2 GFOD1 GFOD2 GFRA2 GHR GJA1 GJA5 GLCCI1 GLCE GLI2 GLI3 GLIPR1 GLIS3 GLRB GLT8D2 GMDS GNA12 GNA14 GNAI1 GNB1 GOLM1 GPATCH2 GPATCH2L GPATCH8 GPC2 GPC3 GPC5 GPD2 GPHN GPR137C GPR161 GPR176 GPRASP2 GRAMD1B GRAMD1C GRAMD2B GRB10 GREB1 GRIA1 GRIA2 GRIA4 GRIK1 GRIK2 GRIK4 GRIN2A GRIN2B GRIP1 GRK5 GRM7 GRM8 GSAP GSE1 GSK3B GSTA4 GSTCD GTF2F2 GTF2IRD1 GTF3C1 GUCY1A1 GUCY1B1 GULP1 GXYLT2 H1-0 H2AC20 H2BC5 HAPLN1 HAPLN3 HBB HBE1 HBZ HCN1 HDAC4 HDAC6 HDAC8 HDAC9 HEATR6 HECTD2 HECTD4 HECW1 HECW2 HEG1 HELZ HEPH HERC1 HERC2 HERC4 HGF HHAT HIBCH HIF3A HIPK2 HIVEP1 HIVEP2 HK2 HLCS HMBOX1 HMGB2 HMGN2 HNRNPLL HOMER1 HOXA3 HOXA5 HOXA9 HOXB5 HOXB6 HOXC4 HOXC6 HOXC8 HOXC9 HOXD3 HOXD4 HPCAL1 HPGD HS2ST1 HS3ST1 HS3ST4 HS6ST2 HSBP1 HSD17B12 HSPB1 HSPBAP1 HSPE1 HSPG2 HTR2C HTR7 HTRA3 HTT HUNK HYOU1 ICE1 IFNAR2 IFT122 IFT74 IFT80 IGDCC3 IGF1R IGF2BP1 IGF2BP2 IGF2BP3 IGF2R IGFBP3 IGSF9 IKBKB IKZF2 IL17RD IL1RAP IL1RAPL1 IL1RAPL2 IL7 IMMP2L IMPG2 INO80 INPP4A INPP4B INSYN2B INTS14 INTS2 INTS6L INTS7 INTS8 INTS9 INTU INVS IPO9 IQCJ IQGAP2 IRAG1 IRF2 ISM1 ITGA1 ITGA11 ITGA2 ITGA5 ITGA8 ITGA9 ITGB1BP2 ITGB8 ITIH5 ITM2B ITPK1 ITPR1 ITPR2 ITPRID2 ITSN1 IWS1 JAG1 JAKMIP2 JAM2 JAM3 JARID2 JAZF1 JCHAIN JMJD1C JUN JUP KANSL1 KANSL1L KAT6B KATNAL2 KATNIP KAZN KCMF1 KCNB1 KCNB2 KCNC2 KCND2 KCND3 KCNH1 KCNH5 KCNIP4 KCNK2 KCNMA1 KCNN2 KCNN3 KCNQ1 KCNT2 KCP KCTD16 KCTD8 KDM1A KDM2A KDM6A KDM6B KDR KHDRBS1 KIAA0586 KIAA1217 KIAA1328 KIAA1549 KIDINS220 KIF13A KIF21B KIF26B KIF27 KIF3A KIF3C KIFAP3 KIRREL1 KIT KITLG KLC1 KLF12 KLF6 KLF7 KLHDC1 KLHL13 KLHL18 KLHL2 KLHL29 KLHL4 KLK10 KMO KMT2A KMT2C KMT2E KNTC1 KPNA4 KRTCAP2 KSR1 L2HGDH LAMA1 LAMA4 LAMA5 LAMB1 LAMC1 LAMP1 LAMP2 LANCL2 LAPTM4A LARS2 LBH LCLAT1 LCOR LCORL LDAH LDB2 LDLRAD3 LDLRAD4 LEMD2 LEMD3 LGALS1 LGR4 LHCGR LHFPL3 LHFPL6 LIMA1 LIMCH1 LIN28B LIN52 LIN9 LMAN2L LMBR1 LMCD1 LMF1 LMNA LMNB1 LOXL2 LPIN1 LPP LRCH1 LRCH3 LRFN2 LRGUK LRIG1 LRIG2 LRIG3 LRP12 LRP1B LRP4 LRP5 LRP6 LRP8 LRPAP1 LRRC17 LRRC3B LRRC4C LRRC7 LRRC8C LRRC8D LRRC9 LRRIQ3 LRRK1 LRRK2 LRRN2 LRRN3 LRRTM4 LSAMP LSM7 LTBP1 LURAP1L LUZP1 LUZP2 LYN LYPD6 LYRM4 LZTS1 MACF1 MACROD2 MACROH2A1 MAF MAGI1 MAGI2 MAGI3 MAML2 MAML3 MAMLD1 MAN1A1 MAN1C1 MAN2A1 MANF MAP1B MAP2K1 MAP2K4 MAP2K5 MAP2K6 MAP3K13 MAP3K20 MAP3K4 MAP3K9 MAP4K3 MAP4K5 MAPK10 MAPK1IP1L MAPK8 MAPK9 MAPKAP1 MAPRE2 MAPRE3 MARCHF1 MARCHF11 MARCHF3 MARCHF7 MARK1 MAST2 MAST4 MAU2 MB21D2 MBD5 MBNL1 MBNL2 MBNL3 MBOAT2 MBTD1 MCC MCF2 MCF2L MCM9 MCUB MDFIC MDGA2 ME1 ME3 MECOM MED12L MED13L MED17 MED27 MED4 MEF2C MEGF10 MEGF11 MEGF6 MEIS1 MEIS2 MEIS3 MEMO1 MEOX2 MERTK METAP1D METTL15 METTL24 METTL25 MFSD6 MFSD8 MGAT5 MIB1 MICAL3 MICU1 MID1 MIER1 MIF MIGA1 MIPOL1 MKLN1 MKNK1 MLLT10 MLLT3 MMP16 MMRN2 MMS19 MMS22L MN1 MNAT1 MOB3B MOCS2 MORC1 MORF4L1 MPDZ MPHOSPH9 MPP7 MPPED2 MRC2 MROH1 MRPL30 MRPS27 MRTFB MSANTD2 MSN MSRA MSRB3 MTA1 MTA3 MTBP MTF2 MTHFD1L MTMR1 MTMR12 MTMR3 MTMR8 MTSS1 MTUS1 MTX2 MVB12B MYEF2 MYL6 MYLIP MYO10 MYO18A MYO1B MYO1D MYO1E MYO3B MYO6 MYO9B MYOF MYZAP N4BP1 NAA35 NAALADL2 NALF1 NAMPT NAP1L3 NARS2 NAV1 NAV2 NAV3 NBAS NBEA NCAM2 NCAPD2 NCAPG2 NCF4 NCK2 NCOA1 NCOA2 NCOR2 NCS1 NDC1 NDST3 NDUFA11 NDUFA13 NDUFB4 NDUFB7 NDUFC2 NDUFS5 NECAB1 NECTIN3 NEDD4 NEDD4L NEDD9 NEGR1 NEK1 NEK6 NEK7 NELL1 NELL2 NEO1 NES NETO2 NEURL1B NEXMIF NF1 NFAT5 NFIB NFYC NGF NHLRC2 NHS NHSL1 NHSL2 NIBAN1 NIBAN2 NIN NINJ1 NIPBL NKAIN1 NKAIN2 NKAIN3 NKD1 NKTR NLGN1 NLK NME2 NME7 NMNAT2 NOL4 NOTCH1 NOTCH4 NOVA1 NOX4 NPAS2 NPHP1 NPHP4 NPR3 NR2C2 NR2F1 NR2F2 NR3C2 NRF1 NRG1 NRG3 NRK NRP1 NRP2 NRXN1 NSD1 NSD2 NSD3 NSL1 NSMCE2 NSUN6 NSUN7 NT5E NTF3 NTRK2 NUAK1 NUDCD1 NUDT6 NUMB NUP107 NUP160 NUP205 NVL NWD2 NXN OAZ1 OBSCN OCA2 OGDH OGN OLA1 OLFM2 OMA1 OPHN1 ORC4 ORC5 OSBPL10 OSBPL3 OSBPL5 OSBPL6 OTULINL OXNAD1 P3H2 PABIR2 PAG1 PAK3 PAK5 PALD1 PALLD PALM2AKAP2 PALS1 PAM PAN3 PAPOLG PAPPA PAPSS2 PAQR8 PARD3 PARD3B PARD6G PARG PARK7 PARM1 PARP11 PARP6 PARP8 PARVA PATJ PAXBP1 PAXIP1 PBX3 PBX4 PCDH17 PCDHGA4 PCGF3 PCNX1 PCP4 PCSK2 PCSK5 PCSK6 PCYT1B PDCD5 PDE10A PDE11A PDE3A PDE4B PDE4D PDE5A PDE7A PDE7B PDE8A PDE8B PDE9A PDGFC PDGFD PDGFRB PDLIM5 PDS5B PDSS2 PDZRN3 PDZRN4 PEAK1 PEAR1 PECAM1 PEG10 PELI1 PELI2 PEX14 PEX5L PGAP1 PGGT1B PGM2L1 PHACTR1 PHACTR2 PHACTR4 PHF12 PHF14 PHF20L1 PHF21A PHF21B PHIP PHKA2 PHKB PHLDB2 PHLPP1 PI15 PIBF1 PICALM PID1 PIEZO2 PIGL PIGN PIK3C3 PIK3CA PIK3R1 PIK3R3 PIKFYVE PIP4K2A PIP4P2 PIP5K1B PITPNC1 PITPNM2 PITPNM3 PJA2 PKDCC PKP4 PLA2R1 PLAG1 PLAT PLCB1 PLCB4 PLCE1 PLCG1 PLCL1 PLCL2 PLD1 PLEKHA1 PLEKHA5 PLEKHA6 PLEKHA8 PLEKHG1 PLEKHG2 PLEKHH2 PLEKHM3 PLOD2 PLPP1 PLPP3 PLPP4 PLPPR1 PLSCR4 PLTP PLVAP PLXDC2 PLXNA2 PLXNA4 PLXND1 PNISR PNLIPRP2 POC5 PODN POLA1 POLR3A POSTN POT1 POU2F1 PPFIBP1 PPFIBP2 PPIB PPIP5K2 PPM1B PPM1E PPM1L PPP1R12A PPP1R12B PPP1R13B PPP1R16B PPP1R9A PPP2R2A PPP2R3A PPP2R5A PPP2R5C PPP2R5E PPP3CA PPP3CC PPP4R4 PPP6R3 PRCP PRDM10 PRDM11 PRDM15 PRDM6 PRDX1 PRDX2 PRDX4 PRDX5 PRELID2 PREX1 PREX2 PRICKLE1 PRICKLE2 PRIM1 PRIM2 PRKACB PRKAG2 PRKAR1B PRKCA PRKCE PRKCH PRKD1 PRKD2 PRKG1 PRKRIP1 PRKX PRLR PRND PROM1 PRORP PRPF18 PRPF3 PRR5L PRRX1 PRTFDC1 PRTG PSAT1 PSD3 PSEN1 PSME1 PSME4 PSPC1 PTBP2 PTBP3 PTGDS PTGFRN PTK2 PTPDC1 PTPN12 PTPN13 PTPN14 PTPN21 PTPN4 PTPN9 PTPRB PTPRD PTPRG PTPRK PTPRM PTPRR PTPRU PTPRZ1 PUM1 PUM2 PUS10 QPRT QSER1 QTMAN R3HDM1 R3HDM2 RAB28 RAB30 RAB31 RAB3C RAB4A RAB9A RABAC1 RABGAP1 RABGAP1L RAD18 RAD51C RAD54L2 RAI14 RAI2 RALGAPA1 RALGDS RALY RANBP1 RANBP17 RANBP3 RAP1A RAP1B RAP2A RAPGEF1 RAPGEF2 RAPGEF4 RAPGEF6 RARB RARRES2 RASA1 RASA2 RASA3 RASAL2 RASGRP3 RASSF8 RAVER2 RB1 RBFOX1 RBFOX2 RBM15 RBM26 RBM45 RBM6 RBMS1 RBPJ RBPMS RBPMS2 RC3H1 RCBTB1 RCN3 RCOR1 RCSD1 RECK REEP3 REL REPS1 RERG RESF1 RETREG1 RFTN1 RFX3 RFX7 RGL1 RGMA RGS12 RGS17 RGS6 RGS7 RHOJ RHOQ RHOT1 RIC1 RIC8B RICTOR RIMS1 RIN3 RMDN1 RNF115 RNF121 RNF130 RNF144A RNF145 RNF150 RNF169 RNF19A RNF217 RNF220 RNF24 RNF38 RNGTT RNLS RNPC3 ROBO4 ROCK2 ROMO1 ROR2 RORA RPH3AL RPL10 RPL10A RPL11 RPL15 RPL22 RPL22L1 RPL26 RPL26L1 RPL27 RPL27A RPL29 RPL3 RPL32 RPL35A RPL36AL RPL37A RPL38 RPL7 RPL8 RPLP0 RPLP2 RPRD2 RPS13 RPS15A RPS16 RPS17 RPS18 RPS20 RPS21 RPS23 RPS25 RPS26 RPS28 RPS29 RPS4X RPS5 RPS6KA2 RPS6KA5 RPS6KA6 RPS6KC1 RPS7 RPS9 RPSA RPTOR RRN3 RSBN1L RSF1 RSPO3 RSRC1 RSU1 RTTN RUFY2 RUFY3 RUNX1T1 RXFP2 RYBP RYK RYR3 S1PR3 SAMD4A SAMD5 SAMTOR SAP130 SAP18 SASH1 SASS6 SAT1 SATB1 SBF2 SBK1 SBSPON SCAF8 SCAI SCAPER SCARA3 SCARB1 SCFD2 SCHIP1 SCLT1 SCMH1 SCN3A SCN7A SCN9A SCUBE1 SCUBE3 SDCCAG8 SDF4 SDK1 SEC24B SEC61B SELENOI SEMA3A SEMA3C SEMA5A SEMA5B SENP7 SEPTIN11 SEPTIN7 SEPTIN9 SERF2 SERINC2 SERP2 SERPINA5 SERPINE2 SERPINF1 SERPING1 SERTM1 SESN3 SESTD1 SETBP1 SETD2 SETD5 SFMBT2 SFPQ SFRP1 SFSWAP SFXN5 SGCD SGCZ SGIP1 SGMS1 SH2D3C SH3BP5 SH3GL3 SH3KBP1 SH3PXD2A SH3PXD2B SH3RF1 SH3RF2 SHANK2 SHB SHLD1 SHLD2 SHROOM2 SHROOM4 SIK2 SIK3 SIN3A SINHCAF SIPA1L2 SKA2 SKAP2 SLC12A6 SLC16A2 SLC16A7 SLC1A4 SLC22A15 SLC22A3 SLC24A3 SLC24A4 SLC25A13 SLC25A24 SLC25A25 SLC25A36 SLC25A40 SLC25A6 SLC27A6 SLC37A1 SLC38A11 SLC38A2 SLC38A6 SLC38A9 SLC3A1 SLC49A4 SLC4A4 SLC4A7 SLC5A3 SLC6A6 SLC8A1 SLC9A9 SLCO3A1 SLIT1 SLIT2 SLIT3 SLITRK6 SLMAP SLTM SMAD3 SMAD4 SMAD6 SMAD7 SMAD9 SMAP1 SMARCA4 SMARCAD1 SMARCAL1 SMARCC1 SMC1B SMG6 SMO SMOC1 SMURF1 SMURF2 SMYD3 SNAP25 SNAP91 SNAPC3 SNED1 SNRK SNRNP40 SNRPD2 SNTB1 SNX13 SNX24 SNX25 SNX9 SOAT1 SOCS5 SOD1 SORBS1 SORBS2 SORCS1 SORCS3 SOS1 SOS2 SOX6 SP4 SPACA6 SPARCL1 SPATA1 SPATA6 SPATS2 SPATS2L SPECC1 SPEF2 SPINDOC SPIRE1 SPOCK1 SPOCK3 SPON1 SPOP SPPL3 SPRED1 SPRED2 SPRY1 SRGAP1 SRPK2 SSBP2 SSBP3 SSC5D SSH1 SSH2 SSR2 SSR4 ST3GAL3 ST6GAL1 ST6GAL2 ST6GALNAC3 ST6GALNAC5 ST7 ST8SIA1 ST8SIA2 ST8SIA4 STAG1 STAM STARD3NL STARD4 STAU2 STIL STIM1 STIM2 STK10 STK24 STK3 STK39 STMN1 STMN2 STOX2 STRADA STRN3 STX18 STX8 STXBP4 STXBP6 SUFU SUGCT SULF1 SUPT20H SUSD6 SV2C SVEP1 SVIL SYCP3 SYNGAP1 SYNJ2 SYNJ2BP SYNPO2 SYNPR SYT1 SYT6 SYTL2 SZT2 TAB2 TACC2 TAF15 TAF1B TAF3 TAGLN TANC1 TANC2 TAOK1 TASP1 TATDN3 TBC1D1 TBC1D19 TBC1D32 TBC1D5 TBCD TBCK TBL1XR1 TCAIM TCF20 TCF7L2 TCP1 TDP1 TDRD1 TEK TENM1 TENM2 TENM3 TENT2 TENT5A TENT5C TES TET1 TET3 TEX9 TGFB2 TGFBI TGFBR2 TGFBR3 TGS1 THSD1 THSD4 THSD7A THSD7B TIA1 TIAM1 TIE1 TIMMDC1 TIMP1 TIMP3 TJP2 TKTL1 TLCD4 TLE1 TLK2 TLL2 TLN2 TM2D1 TM4SF1 TMA7 TMCC1 TMED4 TMEFF1 TMEFF2 TMEM132C TMEM135 TMEM161B TMEM163 TMEM168 TMEM200A TMEM245 TMEM258 TMEM39B TMEM44 TMEM45A TMEM8B TMEM97 TMPO TMSB4X TMTC1 TMTC2 TMTC4 TMX1 TMX3 TNFAIP8 TNFRSF21 TNIK TNKS TNNI3 TNPO1 TNPO3 TNRC6A TNRC6B TNRC6C TNS2 TNS3 TOP3A TOX2 TP53BP1 TP53I11 TPCN1 TPM1 TPST1 TRABD2B TRAF3 TRAK1 TRAPPC10 TRAPPC13 TRAPPC8 TRAPPC9 TRDMT1 TRERF1 TRHDE TRIM2 TRIM24 TRIM27 TRIM33 TRIM44 TRIO TRIT1 TRMT11 TRMT112 TRNAU1AP TRPC6 TRPM3 TRPM7 TRPS1 TSC22D2 TSEN15 TSHZ1 TSHZ3 TSPAN13 TSPAN18 TSPAN2 TSPAN5 TSPAN9 TTBK2 TTC13 TTC14 TTC17 TTC21B TTC23 TTC29 TTC39C TTC5 TTC7B TTC9 TTLL5 TUBE1 TUBGCP4 TUT4 TVP23A UACA UBA3 UBA52 UBAC2 UBAP2 UBASH3B UBB UBE2D1 UBE2E2 UBE2E3 UBE2R2 UBE2W UBE3A UBE3C UBE4B UBR1 UBR2 UBR3 UGCG UHRF2 ULK2 ULK4 UMAD1 UNC13B UNC13C UNC5B UNC5C UNKL UQCR11 URGCP USF3 USP10 USP15 USP24 USP25 USP3 USP31 USP34 USP45 USP46 USP47 USP6NL UST UVRAG VAV2 VCAM1 VCAN VCL VDAC3 VEGFC VEZT VGLL4 VKORC1L1 VMP1 VPS13B VPS13D VPS26C VPS35L VPS36 VPS39 VPS50 VPS54 VPS8 VSTM4 VTA1 VTI1A VWF WAC WDFY2 WDFY3 WDR11 WDR27 WDR33 WDR7 WDR70 WDR86 WDSUB1 WFDC2 WFIKKN2 WNK2 WRN WSB1 WT1 WWC1 WWC2 WWC3 WWTR1 XKR6 XPNPEP1 XPNPEP2 XPO1 XPO6 XPO7 XPR1 XRN1 XRRA1 XXYLT1 XYLT1 YAF2 YAP1 YEATS2 YES1 YIPF1 YTHDC2 ZBTB40 ZBTB44 ZBTB46 ZBTB7C ZC3H7A ZC4H2 ZCCHC24 ZCCHC7 ZDHHC14 ZDHHC17 ZEB1 ZFAND1 ZFAND3 ZFAT ZFC3H1 ZFHX3 ZFP64 ZFYVE1 ZFYVE9 ZGRF1 ZHX2 ZMIZ1 ZMYM2 ZMYM4 ZMYND11 ZNF148 ZNF250 ZNF277 ZNF280C ZNF280D ZNF326 ZNF362 ZNF37A ZNF385D ZNF423 ZNF462 ZNF496 ZNF503 ZNF516 ZNF521 ZNF536 ZNF596 ZNF606 ZNF609 ZNF618 ZNF644 ZNF654 ZNF704 ZNF710 ZNF74 ZNF804B ZNF827 ZNRF1 ZSCAN12 ZSWIM6 ZWILCH
